Paper: PMC8484304 (part 2 of 2)
Source: Rummagene, which extracts columns of genes from supplementary tables. Genes are given as human symbols even where the study used another organism, and not in the table's order.

Column: DataSheet3.XLSX-target_genes_for_miRNAs-Gene_1
Caption: Click here for additional data file
Genes (2167): A4GNT, AARS2, ABCA1, ABCA10, ABCA4, ABCB5, ABCG1, ABCG2, ABHD15, ABHD17C, ABHD18, ABHD2, ABI2, ABL2, ABLIM1, ABR, ABRAXAS2, ACAA1, ACER3, ACOX1, ACSBG1, ACTG1, ACTR2, ACVR2A, ACVR2B, ADAM17, ADAM18, ADAM30, ADAM9, ADAMTS5, ADAMTSL5, ADCY1, ADCYAP1R1, ADD1, ADO, ADORA2B, ADSS2, AFAP1, AFAP1L1, AFDN, AFF4, AGFG1, AGGF1, AGMAT, AGO1, AGO2, AGO3, AGO4, AGPAT3, AGTR2, AHCYL2, AHNAK2, AHR, AHRR, AK2, AKAP10, AKAP11, AKAP9, AKIRIN1, AKT3, AKTIP, ALCAM, ALG10B, ALG9, ALKBH4, ALOX12, ALX4, AMER1, AMER2, AMMECR1, AMOTL1, ANAPC13, ANGPT2, ANK2, ANK3, ANKDD1A, ANKFY1, ANKRD13C, ANKRD13D, ANKRD28, ANKRD29, ANKRD33B, ANKRD34C, ANKRD40, ANKRD54, ANKS4B, ANLN, ANO3, ANO6, ANOS1, ANP32E, AP1S2, AP3D1, APBB2, APLF, APLNR, APOBEC4, APP, APPBP2, AQP2, ARAP2, AREL1, ARF1, ARF6, ARFGEF1, ARFGEF2, ARGFX, ARHGAP12, ARHGAP31, ARHGAP32, ARHGAP44, ARHGAP5, ARHGDIA, ARHGEF10, ARHGEF12, ARHGEF17, ARHGEF3, ARID2, ARID4B, ARID5B, ARIH1, ARK2N, ARL13B, ARL17A, ARL2, ARL3, ARL5B, ARMC12, ARMS2, ARPC1B, ARPP19, ARPP21, ARSB, ASB11, ASB4, ASB6, ASF1A, ASH1L, ASPH, ASPNAT, ASXL1, ATAD2, ATAD2B, ATCAY, ATF6, ATF6B, ATF7IP, ATG10, ATG14, ATG9A, ATMIN, ATP13A3, ATP1B4, ATP5MC3, ATP6AP1, ATP6V0C, ATP6V1C1, ATP8A1, ATP8B3, ATRN, ATRX, ATXN1, ATXN2L, ATXN3, ATXN7, ATXN7L2, ATXN7L3, ATXN7L3B, AUTS2, AVL9, AXIN2, AZIN1, B3GNT2, B3GNT5, B4GALT1, B4GALT6, BACH1, BACH2, BAG2, BAG4, BARHL1, BCAP29, BCL2L15, BCL2L2, BCL6, BCL7A, BCLAF1, BEND4, BET1L, BEX3, BFAR, BHLHE22, BHMT2, BICD2, BIRC5, BKGD, BLCAP, BLOC1S3, BLOC1S5, BLTP1, BLTP3A, BMP7, BMP8B, BMPR2, BNC2, BNIP2, BNIP3, BNIP3L, BPHL, BPIFA1, BRK1, BRWD1, BRWD3, BSCL2, BSG, BTG1, BTG2, BTLA, BTN3A2, BTN3A3, BTRC, BZW1, C11orf24, C12orf60, C14orf119, C15orf40, C18orf32, C1QL1, C1QTNF3, C1orf21, C20orf202, C2CD4A, C2orf42, C3orf52, C5orf24, C6orf89, C8A, C8orf82, C9orf40, C9orf72, CA5B, CAB39, CACHD1, CACNA1B, CACNA1E, CACNA2D2, CACNG4, CACUL1, CADM2, CALR, CALU, CAMKK1, CAMSAP1, CAMTA1, CAND1, CAPRIN1, CAPRIN2, CAPS2, CAPZA2, CARD10, CASK, CASP2, CASP7, CASS4, CAVIN1, CBFA2T3, CBX1, CBX2, CBX4, CBX5, CBX6, CC2D1B, CCDC125, CCDC127, CCDC142, CCDC149, CCDC174, CCDC198, CCDC28A, CCDC30, CCDC43, CCDC6, CCDC80, CCDC83, CCDC88C, CCKBR, CCL22, CCL5, CCND1, CCND2, CCNE1, CCNG1, CCNK, CCNT1, CCNT2, CCSAP, CD200R1, CD28, CD2AP, CD40, CD47, CDC14A, CDC14B, CDC25A, CDC27, CDC37L1, CDC42, CDC42EP3, CDC42SE2, CDC50A, CDC5L, CDC73, CDCA4, CDH1, CDH6, CDHR1, CDHR5, CDK13, CDK17, CDK19, CDK2AP2, CDK5R2, CDKN2AIP, CDKN2B, CDON, CDS1, CEBPG, CECR2, CELF2, CEP104, CEP20, CEP55, CERS1, CFAP77, CFL2, CGNL1, CHD2, CHD6, CHEK1, CHERP, CHGA, CHIC1, CHRFAM7A, CHRNA7, CHST2, CHUK, CIAO1, CILP, CISD2, CLASP1, CLASP2, CLBA1, CLDN12, CLEC16A, CLEC2D, CLEC7A, CLIC4, CLIC5, CLIP4, CLN8, CLOCK, CLPTM1, CLSPN, CLTC, CLUH, CMIP, CMPK1, CMTM6, CMTR2, CNN3, CNOT6L, CNTD1, CNTLN, COA5, COBLL1, COL11A1, COL12A1, COL22A1, COL4A1, COLGALT2, COLQ, COMT, COP1, CORO2B, COX10, COX15, COX18, COX19, COX6A1, COXFA4, CPA4, CPAP, CPEB1, CPEB2, CPEB3, CPLX1, CPNE1, CPNE3, CPPED1, CPSF7, CPT1A, CRCP, CREB1, CREB3, CREBRF, CREBZF, CRIM1, CRISP2, CRK, CRKL, CRLS1, CRTC1, CS, CSDE1, CSGALNACT2, CSNK1A1, CSNK1G3, CSNK2A1, CSRP2, CST6, CTC1, CTCF, CTH, CTLA4, CTXN1, CUBN, CUL1, CUL2, CUL3, CUX2, CXADR, CXCL14, CXCL16, CXorf38, CYB561A3, CYB5D2, CYBRD1, CYCS, CYP11B2, CYP26B1, CYP2U1, CYP2W1, CYSTM1, DAND5, DAZAP2, DBI, DBNL, DCAF17, DCAF7, DCBLD2, DCHS2, DCUN1D1, DCUN1D3, DCUN1D4, DDA1, DDI1, DDX25, DDX3X, DDX3Y, DDX5, DDX6, DEGS1, DENND5B, DENND6A, DERA, DESI1, DHCR24, DHODH, DHRS4, DHRS4L2, DHX40, DIS3L, DKK1, DLG2, DLGAP1, DLX2, DMPK, DMTF1, DNAJA2, DNAJA3, DNAJB4, DNAJB7, DNAJC10, DNAL1, DNASE2, DNHD1, DOCK3, DPM2, DPP3, DPP8, DPYSL2, DR1, DRD1, DRD5, DSEL, DSG2, DTNA, DTX3, DUSP1, DUSP2, DUSP6, DUSP7, DYNC1LI2, DYNC2LI1, DYNLL2, DYNLT3, DYRK1B, DYRK2, E2F2, E2F5, E2F7, E2F8, EBF3, ECT2, EDEM1, EDEM3, EDNRA, EEF2K, EEIG2, EEPD1, EFCAB5, EFNA1, EFNB1, EGLN1, EID1, EIF1AX, EIF2B2, EIF2B5, EIF2S1, EIF2S3, EIF4A2, EIF4G2, EIF5, EIF5A2, EIF5AL1, ELAPOR2, ELAVL2, ELK1, ELK4, ELL2, ELMO1, ELOA, ELOC, ELOF1, ELOVL7, EML1, EML5, EMSY, EN2, ENC1, ENDOU, ENPP4, ENTPD1, ENTPD4, ENTPD7, ENTREP2, EPB41L1, EPB41L4B, EPHA4, EPHA5, EPHB4, EPM2AIP1, EPX, ERBB3, ERBB4, ERC2, ERCC4, ERI1, ERMP1, ERO1B, ERVV-2, ESPN, ESRP2, ETFRF1, ETNK1, ETV1, ETV5, EVPLL, EXOC2, EXOC5, EXOG, EYA4, EZH1, F2RL1, F2RL3, F8, FAABTP, FAAP24, FAHD1, FAM110C, FAM114A1, FAM13C, FAM151B, FAM161A, FAM163A, FAM171A1, FAM174B, FAM20B, FAM217B, FAM227A, FAM234B, FAM91A1, FANCD2, FANCF, FASN, FAT4, FBLN5, FBXL20, FBXL3, FBXL7, FBXO11, FBXO28, FBXO30, FBXO6, FCF1, FCHSD2, FCMR, FCRL4, FEM1B, FEM1C, FGB, FGF2, FGF5, FGF7, FGFR1, FGFR2, FGL2, FHDC1, FHIP2A, FHL1, FHOD3, FIBIN, FIG4, FIGN, FJX1, FKBP14, FKBP1A, FKBP4, FLCN, FLRT2, FLRT3, FLT1, FMO1, FNBP1L, FNDC3B, FNIP1, FOLR2, FOXJ2, FOXK1, FOXK2, FOXM1, FOXN1, FOXN2, FOXO1, FOXP1, FOXP2, FOXP4, FOXRED2, FRYL, FRZB, FSD1L, FSTL1, FXYD1, FYCO1, FZD3, G3BP2, GABARAPL1, GABPA, GABRG1, GABRR2, GALNT1, GALNT3, GANC, GAPT, GAREM1, GAS2, GAS7, GATAD1, GCC2, GDAP2, GDNF, GEMIN8, GEN1, GFAP, GFRA1, GGA3, GGACT, GGT6, GHR, GID4, GIGYF1, GINS1, GIPC2, GK5, GLCE, GLOD4, GLYATL2, GMNC, GNAL, GNB2, GNB5, GNG12, GNG2, GNPNAT1, GNPTAB, GOLGA2, GOLGA4, GOLM1, GOLM2, GORASP2, GOSR1, GPAM, GPAT4, GPATCH8, GPBP1, GPD2, GPM6A, GPR155, GPR161, GPR6, GPR63, GPR65, GPR85, GPRIN3, GPX6, GPX8, GRAMD2B, GRB2, GRIN2D, GRK6, GRM5, GRM6, GRPEL2, GRSF1, GSDME, GSE1, GSG1, GSK3B, GSPT1, GSR, GSTCD, GSTZ1, GTF2E1, GTF2H3, GTF2IRD2, GUCA1C, GXYLT1, H1-0, H3-3B, HABP4, HAPLN4, HAPSTR1, HAS2, HAT1, HAUS5, HAUS6, HBP1, HCFC2, HCN4, HDGF, HECTD2, HECW2, HEG1, HELZ, HIC2, HIF1AN, HIP1, HIPK1, HIVEP2, HLF, HMBOX1, HMGA1, HMGB2, HMGCR, HMMR, HNRNPA2B1, HNRNPC, HNRNPF, HNRNPH3, HOOK3, HOXA10, HOXA3, HOXD8, HP1BP3, HPD, HPSE, HPSE2, HRG, HRK, HSD17B12, HSPA13, HSPA1B, HSPA4L, HSPE1-MOB4, HTR2A, HTR3A, HTT, HUS1, HYCC2, IARS1, ICA1L, ICAM1, ICAM5, ICOSLG, IFIT3, IFT54, IFT74, IGF1R, IGHMBP2, IGLON5, IKBIP, IKBKB, IKZF1, IKZF2, IL15, IL1R1, IL1RAP, IL20RB, IL21R, IL33, IL6, IL6ST, ILK, INO80D, INSIG1, INSR, INTS6, IP6K1, IPO7, IPPK, IRAK4, IREB2, IRF2, IRF4, IRF5, IRS2, IRX2, IRX4, ISOC1, ITGA10, ITGA2, ITGA3, ITGAV, ITGB8, ITPR1, ITPR2, ITPRIP, ITSN2, IVNS1ABP, IYD, JAKMIP3, JARID2, JCHAIN, JMJD1C, KANK1, KAT2B, KAT6A, KATNAL1, KBTBD2, KBTBD8, KCMF1, KCNA1, KCNA7, KCNC2, KCNG4, KCNJ8, KCNK2, KCNK6, KCNN4, KCTD10, KDM4C, KDR, KHSRP, KIAA0408, KIF13A, KIF21A, KIF23, KIF2A, KIF3B, KIF5B, KIF5C, KITLG, KLB, KLF10, KLF3, KLHDC10, KLHDC7A, KLHL15, KLHL21, KLHL27, KLHL28, KMT2A, KMT2C, KMT2D, KMT2E, KMT5B, KPNA1, KPNA2, KPNA3, KPNA4, KRCC1, KREMEN1, KRT31, KRT33B, KRT4, KRT6A, KRT6C, KRT74, KRT80, KRTAP1-3, KRTAP4-2, KTN1, LAMA3, LAMC1, LAMP2, LAMP3, LANCL1, LAPTM5, LARP4B, LATS2, LBR, LCOR, LCORL, LDLR, LDLRAD2, LDLRAD3, LEFTY1, LEP, LGSN, LHFPL4, LHFPL5, LHX3, LIAS, LIFR, LILRA5, LILRB3, LIMA1, LIMK2, LIN52, LIN54, LIPA, LITAF, LMAN2L, LMBR1, LNPK, LONRF1, LPAR5, LPCAT1, LPCAT3, LPP, LRATD2, LRBA, LRIG2, LRP12, LRP2BP, LRP6, LRP8, LRPAP1, LRPPRC, LRRC41, LRRC59, LRRC8B, LRRFIP2, LRRK1, LRTOMT, LSM11, LSM14A, LTAP1, LUC7L3, LURAP1L, LUZP1, LYRM4, LYSMD3, LYSMD4, LYZL4, MACF1, MACIR, MACROD2, MAFK, MAGED1, MAGED2, MAGI2, MAL2, MALT1, MAMSTR, MAN2A2, MANEAL, MAP1B, MAP2K1, MAP2K4, MAP3K11, MAP3K13, MAP3K14, MAP3K15, MAP3K2, MAP3K3, MAPK10, MAPK1IP1L, MAPK8IP2, MAPK9, MAPKAPK3, MAPRE1, MARCKS, MASP1, MAT2A, MATCAP2, MATN1, MBD2, MBNL1, MBNL2, MBNL3, MBTPS2, MC5R, MCCD1, MCFD2, MCM8, MCM9, MCMDC2, MDM2, MDM4, MED1, MED13, MED14, MED17, MED18, MED26, MEN1, METTL8, MEX3C, MFF, MFN2, MGA, MGLL, MGRN1, MID1IP1, MIDEAS, MIER3, MIGA1, MIGA2, MIMS1, MINDY2, MINK1, MINPP1, MIXL1, MKNK1, MKNK2, MKX, MLC1, MLF1, MLLT10, MLLT6, MLYCD, MMAA, MMS19, MOB4, MORC3, MORF4L2, MPIG6B, MPRIP, MPZ, MPZL2, MRAS, MRPL19, MRTFB, MSH3, MSI1, MSMO1, MSN, MTDH, MTFR1L, MTHFD2, MTHFR, MTHFS, MTMR3, MTMR4, MTMR6, MTMR7, MTMR9, MTPN, MTRFR, MUC21, MUC7, MX2, MXD3, MXI1, MXRA5, MXRA7, MYB, MYH11, MYH9, MYLIP, MYLK3, MYLK4, MYNN, MYO10, MYO1F, MYO3B, MYO5A, MYO6, MYOZ3, MYSM1, MYT1L, N4BP1, NAA15, NACC1, NAMPT, NAPG, NAV3, NBEAL2, NCKAP1, NCKAP5, NCOA5, NCOA7, NDRG1, NDUFC2-KCTD14, NECTIN1, NEDD4L, NEK1, NEK8, NEMP1, NES, NETO1, NEURL1B, NEUROD2, NEUROD6, NEXMIF, NF1, NF2, NFATC2IP, NFATC3, NFE2L2, NFIA, NFIB, NFIX, NFRKB, NGB, NHSL3, NIN, NKX3-1, NLK, NLN, NME6, NMNAT1, NOD1, NOG, NOL6, NOL9, NOLC1, NOMO3, NOTCH2, NOVA1, NPAS3, NPEPPS, NPL, NPLOC4, NPTX1, NR1D2, NR2C2, NR2E1, NR2F2, NR3C1, NR4A1, NR4A2, NRARP, NREP, NRIP3, NSF, NSG2, NTN4, NTNG1, NUCKS1, NUFIP2, NUMB, NUP153, NUP50, NUP58, NUP62CL, NUS1, OCIAD1, OCLN, ODF2, OGA, OGT, OLFML2A, OLIG1, OMD, ONECUT1, OPA3, OPHN1, OR51E2, ORAI2, OSBPL3, OSBPL8, OSCAR, OSGIN2, OSMR, OSTM1, OTUB1, OXR1, OXSR1, P4HA1, PABIR2, PABPC4L, PACSIN1, PADI1, PAFAH1B1, PAFAH1B2, PAIP2, PAK2, PALS1, PAM, PAN3, PAPOLA, PAPOLG, PAPPA, PAPSS2, PAQR3, PAQR5, PAQR9, PARD3B, PARD6B, PARP8, PARVA, PARVG, PAX2, PAX7, PAX9, PCBP1, PCBP4, PCDH10, PCDH15, PCDH18, PCDH19, PCDHA1, PCDHA11, PCDHA12, PCDHA13, PCDHA2, PCDHA3, PCDHA4, PCDHA5, PCDHA6, PCDHA7, PCDHA9, PCDHAC1, PCDHAC2, PCDHB16, PCLO, PCMT1, PCNA, PCYT1B, PDCD1, PDCD6IP, PDE10A, PDE4C, PDE8A, PDGFRB, PDHX, PDIA5, PDIA6, PDIK1L, PDLIM3, PDS5B, PDXK, PEDS1, PEG10, PELI1, PELI2, PER1, PEX11B, PEX12, PEX13, PEX5, PFKM, PFKP, PFN2, PGAM4, PGAM5, PGAP1, PGBDF, PGM2L1, PHACTR4, PHAX, PHB1, PHC3, PHF19, PHF2, PHF20, PHF20L1, PHIP, PHKA1, PHKA2, PHLPP2, PHYHIPL, PI15, PI4K2A, PI4K2B, PID1, PIGN, PIGO, PIGR, PIK3C2B, PIK3CD, PIK3R1, PIK3R4, PIK3R5, PIKFYVE, PIM1, PIP4K2A, PIP4P2, PISD, PITHD1, PITPNB, PKIA, PKP1, PLA2G12A, PLA2R1, PLAA, PLAG1, PLAGL2, PLCB3, PLCXD1, PLEC, PLEKHA1, PLEKHA6, PLEKHA8, PLEKHG7, PLEKHM1, PLEKHM3, PLEKHS1, PLGRKT, PLIN5, PLLP, PLPBP, PLPP1, PLPP3, PLPP7, PLPPR4, PLRG1, PLSCR4, PLXNA1, PLXND1, PNISR, PNKD, PNMA8B, PNPLA6, PNPO, POLD4, POLK, POLR2C, POLR2D, POLR3A, POMT2, POU2AF1, POU2F3, POU6F1, PPARA, PPARG, PPARGC1A, PPAT, PPFIA3, PPIF, PPIG, PPIL1, PPIL4, PPIP5K1, PPM1A, PPM1B, PPM1F, PPM1L, PPME1, PPP1R10, PPP1R11, PPP1R15B, PPP1R16B, PPP1R3B, PPP2R3A, PPP2R5B, PPP2R5E, PPP3CA, PPP3R1, PPP6C, PPP6R3, PPTC7, PRC1, PRDM16, PRDM2, PRDM4, PRDX6, PRICKLE2, PRIM2, PRKAA1, PRKAB1, PRKAB2, PRKACA, PRKACB, PRKAR2A, PRKCQ, PRKDC, PRMT8, PROX2, PRPF4, PRR11, PRR15L, PRRC2C, PRRG1, PRSS16, PSAT1, PSD3, PSKH1, PSME3, PSMF1, PSPC1, PTAR1, PTBP1, PTBP2, PTBP3, PTCHD1, PTER, PTGIS, PTGR3, PTGS1, PTH, PTPDC1, PTPN14, PTPN21, PTPN3, PTPN4, PTPRD, PTPRF, PTPRJ, PTPRO, PTPRT, PUM2, PURA, PURB, PVR, PXDN, PXMP4, PXN, QNG1, QRFPR, QSOX2, QTMAN, RAB10, RAB11A, RAB11FIP1, RAB11FIP2, RAB11FIP4, RAB11FIP5, RAB22A, RAB23, RAB27B, RAB34, RAB3D, RAB3GAP1, RAB3IP, RAB40C, RACGAP1, RAD17, RAD18, RAD23B, RAD50, RAF1, RAI14, RALGPS1, RALGPS2, RANBP2, RAP1A, RAP1B, RAP2C, RAPGEF2, RAPH1, RARB, RARG, RASD1, RASEF, RASGEF1B, RASGEF1C, RASSF2, RB1CC1, RBBP5, RBBP6, RBBP9, RBL1, RBL2, RBM12, RBM12B, RBM41, RBM6, RBMS1, RBMXL2, RBPJ, RBPMS, RCBTB2, RDH10, RDH11, RECK, REEP3, RELCH, RELL1, REM2, RESF1, REST, RET, REV3L, RFK, RFTN1, RFX2, RFX3, RFX4, RFX7, RGMB, RGPD4, RGS21, RGS9, RHD, RHOB, RHOC, RIC3, RICTOR, RIF1, RIMKLA, RIMS1, RIMS2, RIPK4, RLBP1, RLIM, RMND1, RMND5A, RNASE13, RNASE4, RND3, RNF11, RNF114, RNF138, RNF139, RNF152, RNF157, RNF17, RNF170, RNF185, RNF214, RNF216, RNF217, RNF41, RNMT, RO60, RORA, RORB, RPGRIP1L, RPL10, RPL14, RPL17-C18orf32, RPL28, RPRD1B, RPRD2, RPS23, RPS28, RPS6KA3, RPS6KA5, RPS6KA6, RPS6KB1, RREB1, RRP1B, RRP7A, RS1, RSBN1, RSBN1L, RSF1, RTL8A, RTN3, RTN4IP1, RTN4RL1, RUBCN, RUNDC1, RUNDC3A, RUNX1, RUNX1T1, RUNX3, RYBP, S100A2, SALL1, SALL3, SAMD12, SAMD4A, SAMD8, SANBR, SAP30L, SAR1B, SBNO1, SCD5, SCG3, SCIN, SCN2A, SCN9A, SCOC, SCRT1, SDHC, SEC14L2, SEC14L4, SEC16B, SEC22A, SEC23A, SEC24A, SEH1L, SELENOI, SEMA6A, SEMA7A, SERBP1, SERF1A, SERF1B, SERF2, SERINC1, SERP1, SERPINB8, SERPINB9, SERPIND1, SERTAD4, SETD1B, SF3B3, SFMBT1, SFRP1, SGCB, SGMS1, SGSM1, SGTB, SH2D3C, SH3BGRL, SH3BGRL2, SH3BP5, SH3GLB1, SHANK2, SHC4, SHCBP1, SHE, SHISA7, SHISA9, SHISAL1, SHOC2, SIAH1, SIAH2, SIDT1, SIDT2, SIGLEC12, SIK1, SIM1, SIPA1L2, SIRAL1, SIRAL2, SIRT1, SIRT4, SIX3, SIX4, SIX5, SKA2, SKI, SLAIN2, SLAMF7, SLC11A2, SLC12A2, SLC12A5, SLC15A4, SLC16A6, SLC22A23, SLC24A2, SLC24A4, SLC25A12, SLC25A43, SLC26A2, SLC26A7, SLC2A13, SLC2A2, SLC2A3, SLC2A4, SLC34A2, SLC35C1, SLC35E1, SLC35F5, SLC35F6, SLC36A2, SLC36A4, SLC38A2, SLC39A10, SLC39A9, SLC45A2, SLC45A4, SLC46A3, SLC48A1, SLC49A4, SLC4A4, SLC4A8, SLC5A9, SLC60A1, SLC6A15, SLC6A8, SLC6A9, SLC71A1, SLC7A11, SLC8A2, SLC9A6, SLC9A8, SLCO2B1, SLCO5A1, SLITRK1, SLK, SMAD3, SMAD4, SMAD7, SMAD9, SMARCA5, SMARCC2, SMC6, SMIM12, SMNDC1, SMURF1, SMYD4, SNAP29, SNIP1, SNN, SNRK, SNRNP200, SNRNP27, SNRNP48, SNRPB2, SNTA1, SNTB2, SNU13, SNW1, SNX16, SNX3, SNX30, SNX8, SOCS3, SOCS6, SOCS7, SORCS3, SOS1, SOWAHC, SOX12, SOX17, SOX6, SOX9, SPARC, SPATA31H1, SPIN3, SPO11, SPOP, SPPL3, SPRED1, SPRING1, SPRY1, SPRYD4, SPSB4, SPTBN1, SPTBN2, SPTLC1, SPTSSA, SREK1, SRI, SRM, SRPK2, SRPRA, SRPRB, SRSF1, SRSF3, SS18, SSH2, SSRP1, ST14, ST6GAL2, ST6GALNAC3, ST8SIA4, STAC, STAC2, STC1, STEAP3, STK35, STK38, STMN3, STRADB, STRN3, STT3A, STX17, STX1A, STX6, STXBP3, STXBP5, STXBP5L, SUCLG2, SUCO, SUN1, SUN2, SUPT16H, SUPT4H1, SUPT7L, SURF6, SUSD1, SUV39H1, SUV39H2, SUZ12, SWT1, SYF2, SYK, SYN3, SYNC, SYNCRIP, SYNDIG1, SYNJ2, SYNJ2BP, SYNPO2, SYNPO2L, SYNRG, SYPL1, SYS1, SYT4, SZRD1, TAB3, TACC3, TAF9B, TAGLN2, TAL2, TAOK1, TARBP2, TARDBP, TBC1D13, TBC1D20, TBC1D28, TBC1D8B, TBL1XR1, TBPL1, TCEANC2, TCF12, TCF3, TCF7L1, TCIM, TDP2, TEDDM1, TENT4B, TET2, TET3, TFAP2B, TFAP4, TFCP2L1, TFDP2, TFEC, TFPI, TGFBR1, TGFBR2, TGFBR3, TGOLN2, THEM4, THEMIS, THPO, THRB, THRSP, THSD4, TIMM17A, TIPARP, TIPE1, TIPE2, TKTL1, TLCD4, TLE4, TLK1, TLNRD1, TLR7, TLR8, TM4SF1, TM4SF20, TM6SF2, TM7SF3, TM9SF2, TM9SF3, TMBIM1, TMBIM6, TMCC1, TMCO1, TMCO5A, TMCO6, TMED10, TMED5, TMEM100, TMEM101, TMEM106A, TMEM119, TMEM121, TMEM121B, TMEM127, TMEM135, TMEM144, TMEM154, TMEM161B, TMEM167A, TMEM184C, TMEM222, TMEM248, TMEM255A, TMEM260, TMEM38A, TMEM50B, TMEM64, TMEM65, TMEM68, TMEM74B, TMEM86A, TMEM87B, TMEM94, TMTC1, TNFAIP1, TNFRSF10B, TNFSF13B, TNFSF14, TNIP3, TNKS2, TNPO1, TNRC6B, TOLLIP, TOM1L2, TOX, TP53INP1, TP53INP2, TP63, TPBG, TPD52, TPD52L3, TPM2, TPPP, TPRN, TRABD2B, TRAK1, TRAM1, TRAPPC2, TRAPPC8, TRAT1, TRDN, TRHDE, TRIM2, TRIM23, TRIM25, TRIM28, TRIM33, TRIM35, TRIM36, TRIM59, TRIM65, TRNT1, TRPM1, TRPS1, TSC22D1, TSC22D2, TSHR, TSLIG3A, TSPAN11, TSPAN14, TSPAN5, TSPYL1, TSPYL2, TSR1, TTBK1, TTC23, TTC39B, TTC7B, TTL, TTN, TTPAL, TUFT1, TULP1, TXK, TXLNG, TXN2, TXNIP, TXNRD3, U2SURP, UBAP1, UBE2B, UBE2D1, UBE2E1, UBE2G1, UBE2H, UBE2J1, UBE2K, UBE2Q1, UBE2R2, UBE2V1, UBE4A, UBE4B, UBL3, UBN1, UBN2, UBOX5, UBP1, UBR3, UBR5, UBXN2A, UBXN2B, UHMK1, ULK1, UNC119B, UNC80, UNK, UPRT, UQCC6, USF3, USP14, USP15, USP25, USP3, USP31, USP37, USP42, USP46, USP47, VAMP1, VAMP4, VAMP7, VAPB, VASH2, VASP, VAV2, VAV3, VCL, VDR, VEGFA, VEGFC, VEGFD, VEZF1, VGF, VLDLR, VMA21, VPS18, VPS26C, VPS33B, VPS4A, VPS53, VSX1, WASL, WBP1L, WDCP, WDR20, WDR26, WDR33, WDR35, WDR37, WDR5B, WDR7, WDR73, WDR82, WDTC1, WEE1, WIPF2, WIPI2, WNK1, WNK3, WNT1, WNT3A, WNT7A, WSCD1, WTAP, WWC1, WWP2, XG, XIAP, XPR1, XTBD1, YIPF6, YOD1, YPEL5, YTHDC1, YWHAH, YWHAQ, YY1, ZBED1, ZBED11, ZBTB10, ZBTB16, ZBTB18, ZBTB20, ZBTB3, ZBTB33, ZBTB34, ZBTB39, ZBTB43, ZBTB46, ZBTB5, ZBTB9, ZC3H12C, ZC3H13, ZCCHC3, ZDBF2, ZDHHC15, ZDHHC17, ZDHHC21, ZDHHC23, ZDHHC3, ZFAND3, ZFAND5, ZFHX3, ZFHX4, ZFP28, ZFP36L1, ZFP36L2, ZFR, ZFR2, ZFYVE16, ZFYVE26, ZHX2, ZIC4, ZIM3, ZKSCAN1, ZMAT3, ZMYM2, ZNF100, ZNF106, ZNF107, ZNF12, ZNF148, ZNF182, ZNF213, ZNF24, ZNF248, ZNF260, ZNF267, ZNF275, ZNF282, ZNF317, ZNF318, ZNF385A, ZNF395, ZNF397, ZNF449, ZNF454, ZNF491, ZNF493, ZNF512B, ZNF514, ZNF518A, ZNF518B, ZNF532, ZNF563, ZNF577, ZNF578, ZNF585B, ZNF597, ZNF608, ZNF618, ZNF622, ZNF623, ZNF630, ZNF652, ZNF665, ZNF676, ZNF678, ZNF681, ZNF682, ZNF691, ZNF704, ZNF711, ZNF772, ZNF800, ZNF813, ZNF84, ZNRF2, ZNRF3, ZXDA, ZYG11A, ZYG11B
